Paper: PMC6694630 (part 4 of 7)
Source: Rummagene, which extracts columns of genes from supplementary tables. Genes are given as human symbols even where the study used another organism, and not in the table's order.

Column: 13287_2019_1370_MOESM14_ESM.xlsx-A_stable_ASC_transcriptome-Unnamed_1
Caption: times more than the 43 DEGs of the pHPL-ASC-specific gene expression profile (Additional file **14**)  ASC gene signature irrespective of cell passage number and/or media supplement used. A complete list of genes comprising the ASC gene signature irrespective of cell passage number and/or media supplement used. (XLSX 20 kb)
Genes (68): NCKAP1L APOC1 ITGAX LCP1 HPGDS OLFM2 CXCL16 FPR3 PECAM1 PPBP CXCR4 SPARCL1 AQP9 AIF1 SCG2 GMFG C1orf162 PILRA CD14 TMEM176B CPM APCDD1 BCL6B TREM1 SLC11A1 IL18R1 LCP2 NCF2 LRRC25 PAG1 MGAT4A MERTK PLVAP NOTCH3 CLIC6 CDH5 ITGAM TNFRSF1B GUCY1A1 KYNU APLN TREM2 RAMP2 TYROBP ELMO1 DIPK2B LAPTM5 CSF1R CD93 CLEC7A KDR CCR1 CSF2RA FCER1G VSIG4 ENPEP C5AR1 TM4SF18 SPP1 CCDC102B CD37 CD53 LYVE1 CADM3 SLC16A10 ECSCR PLTP RNASE6

Column: 13287_2019_1370_MOESM13_ESM.xlsx-FBS_ASCs-Unnamed_0
Caption: BCHE, BMP4, BST1, C11orf87, CCND1, CDH6, COMP, COX7A1, DEPTOR, FAM155A, FAM180A, FAM65B, FGF9, GLRX, GPR**13**  FBS and pHPL-ASC medium supplementation specific gene expression profile. A complete list of genes comprising the FBS and pHPL-ASC medium supplementation specific gene expression profile. (XLSX 67 kb)
Genes (36): IL3RA HEPH SRPX2 THEMIS2 PALMD CLEC5A ADAMTS4 CHST1 FIBIN CCL4 GALNT15 NPAS2 PIM1 HEY2 PLAU CCL11 COL6A3 MCTP1 SYTL2 TEAD2 PREX1 RGS1 WSB1 WAS ALOX5 DCHS1 ADAMTS9 TIPE1 DOCK4 SNAI1 TNC TDO2 CRISPLD2 MMP1 PLAUR CTHRC1

Column: 13287_2019_1370_MOESM13_ESM.xlsx-FBS_ASCs-Unnamed_1
Genes (77): ANKRD1 NALF1 MANSC1 C11orf87 ARHGAP29 BCHE PDE1A BAMBI PPL MYOZ2 BMP4 NR3C2 NDFIP2 COX7A1 NRK GPRC5A COMP SLC1A1 KRT18 SYPL2 STS OXTR ADGRD1 MKX KCTD16 FAM180A AHNAK2 GLRX CCND1 BST1 ARSK SEMA5A PKP2 ATP10D NIPAL3 USP53 PAPSS2 IGFBP6 SAMD12 ADAMTS1 CAVIN2 SMURF2 RCAN2 PDE1C VEPH1 ATP8B1 TNFRSF11B CDH6 ROR1 SBSPON GREM1 PI16 RGS7BP LIMCH1 NLRP10 ANKRD37 FAABTP IGFBP5 GREM2 NPR3 ALDH7A1 NTRK3 NCKAP5 DEPTOR HAPLN1 FGF9 IL1RAPL2 LURAP1L RIPOR2 WNT2 WEE1 KRT14 RHOJ TINAGL1 TIAM2 ASAP2 HSPB6

Column: 13287_2019_1370_MOESM13_ESM.xlsx-pHPL_ASCs-Unnamed_0
Genes (30): PRG4 JAG1 DEPP1 PRELP ABLIM1 ZNF727 GALNT12 PCDHB16 FST TPRG1 NTRK2 IL33 SFRP4 A2M RARRES1 ADAMTS1 PCSK1 HLA-DQA2 RIPOR2 MT1G HLA-DQA1 F13A1 EVI2B MYCBP2 CHI3L1 SMPDL3A MGP IL18 ADCYAP1R1 THBD

Column: 13287_2019_1370_MOESM13_ESM.xlsx-pHPL_ASCs-Unnamed_1
Genes (7): PPP2R3A CTHRC1 MBOAT2 PALLD CDK15 EHD3 NT5DC2

Column: 13287_2019_1370_MOESM6_ESM.xlsx-P1_-_P2_Dowregulated-p-value
Caption: P4 to P5 were not enriched for any GO terms (Table 2; Additional file **6**)  Gene ontology terms for ASCs expanded in FBS between subsequent passages. Complete list of enriched GO terms for FBS-ASCs between subsequent passages (P0 - P1, P1 - P2, P2 - P3, P3 - P4, P4 - P5). This data relates to Table 2. (XLSX 516 kb)
Genes (2291): LRIG1 DGCR2 CAPZA2 SYT15 NLRP10 ERCC6 DDX19B DKC1 PSEN2 CCNYL1 SMAD9 NTPCR GML IGF2BP1 SH3RF1 GAPVD1 CARMIL1 IRF2BPL IDH3A POLR2L MAB21L1 SMAD7 FYN ABLIM1 CTNND1 MARK3 GIPC1 IGF2R ZC3HAV1 SMAD6 PPP1CA DTNBP1 OPCML HACL2 SRC CLIC5 CD320 H1-10 ITGB3 TSPAN33 FBXO6 NECTIN1 ARPIN DSG2 FTH1 RRAS2 CCT2 IPO5 GMCL1 CEP128 PSEN1 PPM1K SNAI2 NHERF1 RPL36A HNRNPK TUFM MYL12A DYNLL1 ID3 TMEM139 PLS1 CAPS INSM1 SLC25A6 ITGBL1 OOSP2 HACD3 RGS20 FBL DLG5 TRAF2 RANBP9 NUP210 CSNK1A1 RAB1A SMAD5 SH3GL1 HNRNPC NSF DAPP1 CCNDBP1 ADGRG6 TMEM17 STMN1 HDAC1 PCMT1 ARCN1 FABP1 H4C8 ATP5PO CASP10 CD82 FBXL15 THOC5 CBL RALGPS2 APOE ZFYVE1 PPP1R3C MRPS22 PTPRH SF1 FERMT1 CHST10 VMA12 ACOX3 RPS20 GTF3C4 ZDHHC5 TMEM171 CSNK1D VIM TXNDC11 MTMR9 PKP4 PCBP1 DNAJB6 LCP1 ENO1 MYO19 VEZT ID1 AKT1 ANAPC2 CCND1 SF3B6 EIF4G1 FOXQ1 PIP5K1C NIBAN2 NKIRAS1 MYL4 PTPN11 FRA10AC1 SCGB2A2 ASPSCR1 PARP1 BOLA2 AP1M2 NLRP2 HBB ACADVL ARF3 SCFD2 KRTAP20-1 FGFR1 ICAM3 CAPN1 CDK5 ATP2A2 NUMB PSMD2 NIPAL3 DDX6 GPSM2 PECAM1 KLK9 YWHAQ ANXA3 ARHGAP32 RASA1 ODF2 FKBP1A DEUP1 PFKP FARSB UBR4 PIAS4 ADI1 RPL4 SUSD3 PPP1R18 PPP2CB JADE2 S100A13 CCDC47 HACD2 SMAD3 MANSC1 EVI5 FAM25A ATIC MRPS17 CREBBP KRT1 FBXO4 BZW2 INSIG2 PTPN12 HEATR1 CCDC120 PABPC4 UBAP2 SRP9 HOXB9 HLA-C RAPH1 GAS6 WDR1 H4C4 UCHL3 LUZP1 ZNF207 PLSCR1 PSMD7 NAPA CHMP2A SIPA1L3 HSPB6 PIK3CA RPL17 EIF5 TNFRSF11B SAP25 ZMYM3 OLA1 KLRG2 TXNDC9 SUPT4H1 UBC EED ANLN BRCA1 CRYBG1 LAS1L SPOCK1 TBC1D2 MTMR8 G3BP1 RAB8B CALD1 NAGK RBM4 INTS14 CD59 KIRREL3 ADAMTSL1 SPART BCOR RPL38 KIF5B CFTR SMR3B PSMB5 PRSS2 EDIL3 RPL18 DDR1 COPG1 MCC RPS16 DUSP19 CDC27 YWHAZ RAB24 ENAH FBF1 SNW1 RNF111 ITSN1 TKT NUDT5 BCL7C SRSF9 EEF1B2 TOMM40 SLK DYNC1H1 RPL22 RGS4 FMN1 HBG2 SEMA7A HOXA11 DUSP29 H3C14 ABCD3 HSPA4L NTAQ1 ENTPD5 SHB SLC25A17 NAAA NSUN2 NUB1 PARVA ADIRF LACC1 SPATA46 FYCO1 DSC3 UVSSA PSMB6 ITGAV MPZL1 CCDC88A DNAJB11 EPG5 BMPER ARHGAP5 SBSN MTMR6 SRSF1 FBXO31 DSC2 ICAM1 IFIT1 GMNN ZFYVE16 GNAZ SCN8A KLHL40 FAM20B A2M IFIT3 CNBP SH3GLB1 RANGAP1 ECSIT FGFR3 PGAM5 DST SH3D19 SEMA3D SERBP1 PHLDA1 CPA2 SNU13 RBX1 PI16 H3C10 GAB2 DENND4C NDUFS3 AKAP8 PTPN7 LRRN4CL SRRM2 RNF2 TCOF1 H2BC9 NCK2 RPS4X PRDX1 H3C6 BRAF DKK1 POF1B EPB41L4B EHD2 ARPC3 EPS15L1 CLTA TACR1 HSPB1 IL6R CRYAB DOK5 EFNB3 DDX21 LRRN3 PPP4R3A RAB3IP FOXRED2 TUBA4A EYA4 OSBPL3 RNF14 BMPR2 RPS28 LRPPRC CEP57L1 RAB8A LOXL1 BEND6 KRT14 STRN NHERF2 JAK2 ZSCAN1 CHMP4B DOCK5 SRPRA CDC25C SND1 GPRIN1 HDAC6 SIRT1 EFL1 HDAC2 LGALS8 PRRC2C CEACAM21 SIRPA CEP72 ABL2 FOXE1 SIRT7 HTR6 SRM FCF1 RAI14 USP43 TBC1D22A BAIAP2 LONP1 MOXD1 EIF5A MYO1D BOLA2B EIF5A2 AARD TENM3 MAPK11 NPR3 CTBP1 H2BC14 USE1 H2AC11 EIF3I HNRNPH3 SLC38A1 TGFBR1 SNX1 PPM1A PCDH1 PAX6 FRMPD4 CANT1 NEDD4 LHX8 GOLGA5 CLDN2 PABPC1 DUSP14 RSL1D1 SPTBN1 BCL7A KCMF1 PTGIS MRPL9 HPCAL1 ELMOD3 STIM1 SUCLG2 TANGO6 MPP3 DOCK11 SPSB3 PALM3 SEPTIN9 ARHGEF15 CLK1 ACAD9 GYG1 PDCD10 NDUFA2 RCC1 BBS7 MIF EIF4A2 SSTR1 VSIG10L CASS4 H4C6 STAT2 VCL HAVCR2 PLOD1 XRN1 IRF8 RBM3 NIPA1 CROCC CAPG BST1 SDC2 CARD11 LPCAT1 TFRC TMPO CGN IFNA14 FRS2 DDX1 SDCBP RPL29 DSG1 ROR1 TP53BP2 DOCK9 ATP2B4 OXTR TNPO3 WWP1 H3C15 HSP90AA1 ARL6IP5 VAMP8 PPP1CB STX8 FAABTP TNPO1 SNRPD3 CPSF4 DDX42 ILF2 DYNC2H1 CDH6 ANXA2 IRAK1 MACC1 RAP2B PTCD3 RPS24 AR CTDSPL EPS15 PCOLCE MSN LRRFIP1 P4HB STRAP WNT5A UBE2E2 IVL RIN1 RPS27L SCRIB ATP5F1B SEMA3C PLCB3 SNAP29 PIK3R1 MYH6 TENM2 ELAVL1 PSMD3 TTC9C NEDD8 SIRT6 IKBKG POTEE TAF1 RPL28 PTBP1 COL17A1 MTMR1 SCGB1D4 SLC38A4 H4C14 IARS2 DCAF16 EEA1 TIA1 BCAR3 NHS FHL3 PALLD PSMC6 TPM3 MACROH2A1 CEP43 PTPRB ISYNA1 GALK1 PHGDH ALK RAC2 SNX25 PLEKHA5 ASNS LMNA F11R BABAM1 FER TUBG1 CD19 HLA-DRB1 GNG12 STK36 GOLT1B RIPK3 TRAF6 DPPA4 RAMP3 LYPLA2 PLS3 FGF5 PGRMC2 PPIH ERAL1 ASB6 PPID TRIM58 RAD23A WDR5 HNRNPDL HLA-DPA1 CA9 OCLN H3C13 ITGA6 PAPPA2 UNC13B CCDC85B UBA1 MAGIX EPB41L1 PROM2 GABARAPL2 SMURF1 USP9X CLGN DNAJC19 POLR2E PACSIN2 AK1 H2AC6 IFT57 TARS1 EIF3K EPS8L2 PIK3CB FAM110C MRPS7 TNS2 LDLRAD1 YTHDC1 PTEN APP CTNNA1 STX12 ABCF3 GAB1 H4C2 MOV10 ADRB2 SULF1 PLEKHO2 SLC25A11 TRADD NALF1 UBE2NL SCLT1 ITPR3 EEF1A1 CPSF2 PIK3R3 UPF2 SEPTIN7 TMEM52B EEF1G PHLPP2 EFHD2 ARF1 RPL14 FGF9 ST3GAL5 ANXA4 TIMM13 GGN NR3C1 GNA13 DCN MEST TMEM183A PCGF1 USO1 ATP8B1 H2AC8 NINL H2AC25 TCERG1 RAB5B DECR1 NALCN S100A11 AHNAK2 WNT2 MGLL SCEL MACF1 MAPK1 LGR4 SNRPF SDHB SNRPC NHSL3 TMEM63B ARPC4 FN1 ADAM17 HBE1 RPL34 SVIL CDCA3 SNRPA LAD1 PDHA1 RNF5 ERBB2 ATXN2L MAGI1 CD99 HM13 SEC31A PSMA1 RAN RPS19 KRT6A BTRC PAICS RPGRIP1L ARHGDIA CSE1L ATP5F1A YBEY PSMC1 SF3A2 EFNB1 EIF4A3 TCEANC CCT4 ASPM ESRRB PKP2 UNC45A LPL PRDX6 TBC1D2B SNRNP70 PTPA NAT10 RPS21 RAB4B AP2B1 DPP4 ANP32B MDH1 GTF2B HNMT CUL3 PARK7 H2BC13 ZC3H15 TRIP6 ANO4 ADAMTS5 SLC4A7 YBX1 RAD17 EIF5AL1 U2AF2 RPLP1 HNRNPL NOP10 CAPNS1 UBE2N HERC3 BCL2L2 EMP1 PTPN6 TLN1 PSMA6 POMP EIF4G2 JPT2 FAM120A IL1A PRMT5 ARHGEF16 DNAJA1 SFPQ MRPS31 DIABLO SEMG2 MTMR2 H1-5 EHD4 UNK RPL26 PPIL1 RPL7A EEF1D MCOLN3 POTEI PON2 IL20RA OTUD6B SPSB1 JUP PKP1 HMGB1 CHMP5 ABL1 ANKRD30B DCAF15 SNX2 CDK2 TNFRSF1A USP8 NCOA3 CAVIN2 PDLIM5 EIF2A PUS1 HK2 H2BC18 C11orf87 ALDOA VTN EPN1 CUTC HSPH1 CPA5 SLC16A3 ARFIP2 VCP MRPS25 RALBP1 BSG CDH10 SHTN1 HEXA TJP1 RPL36AL MRPS18B SNRPA1 GRB7 MYO18A CTSB UBE2E1 RIPOR2 RPS27A MCM6 TOP1 ARID4A CYCS RB1CC1 FOXM1 EPS8L1 H3C1 LURAP1L TUBA1B FASLG PLEKHA2 PHB2 TAGLN2 MCM4 UBE2D3 RPA1 UBE2I CASP3 MRPS27 NPM1 EHHADH ACTG1 SYK ARRB1 PDXDC1 NAALADL2 ABRAXAS2 IFI30 SYPL2 GAPDH COPE ACAA2 TFPI2 POLR3A ANKRD37 GSK3B SLC2A14 HAX1 ADCY9 SNRPB ELOVL6 CDK1 FAM180A EMD SPRED1 LUZP4 USP6NL TNFRSF1B NAV2 GALNT5 HAPLN1 USP7 H3C2 UBL5 RAB3B JAK3 SRI ZSCAN20 RPS3 ECE2 CELA3A PDCD6IP CYTL1 SERPINB2 RPL23 UBE2O KDM1A RCAN2 LIMCH1 PICK1 STAMBP TP53 PTGES3 ANK3 DYRK4 NCK1 TPTE VCAM1 ABI1 HEATR3 CNOT12 MARK2 H2AC4 ARFIP1 NECTIN2 CDH13 CSNK2B MARS2 GSPT1 VAV3 RPL30 PAPSS2 WWOX CAPZA1 NCKAP5 PRKDC CDKN2C FOXD1 UBTF DARS1 TRMT61A NRN1 SHC1 SOD1 JADE1 TRIM29 LYPLA1 TRAF3 EXOC8 FADD KCTD16 STON2 PSMB2 RPS2 MYO1C CNKSR3 RPS3A CDKN1A STK24 IGFBP6 NQO1 EIF4A1 KRT15 CDC42EP4 SCYL3 LASP1 TOMM34 ETS1 HEATR5A RUNX3 MAPK8 ILF3 NGDN DDR2 CUL1 SMCHD1 SKP1 AGGF1 HLA-B UBE2M PTK6 PKN1 EPN2 EPHA4 DNM2 SPTA1 ACTR2 RAP2A S100A10 EEF1E1 FZR1 TRIM25 BTBD8 TMPRSS11B RANBP1 XPO1 VASN CCNB2 RFC4 MAST3 AFAP1 RDX HSPB2 PRKCA EBNA1BP2 NIPSNAP1 COPG2 PSME3 IFIT1B MICAL3 UHRF2 CD81 GLOD4 H3-3A WNT4 ACTN4 NOLC1 YBX3 MGARP CALR HCK CAND1 FAM171B SEC24B UBE3C DBN1 PPP2CA EHBP1 PFN1 MARVELD2 PRKAB1 SORT1 SLC2A1 EP300 CCT8 SLC25A3 UPF1 TRIM28 HNRNPM CTBP2 RACGAP1 NANOG ELP4 H2BC15 RPS9 MTUS2 NOS2 SERPINE2 EIF3L EGFR NGEF EHBP1L1 KPNA2 SPATA22 EXOSC5 GLRB ACAT1 KRT8 HSD17B6 RPS14 FRAT1 SYNJ2 COBLL1 RNF11 CNTRL IMMT TMEM51 RUNX2 ATF2 VPS11 CTNNAL1 EFNB2 PRSS12 KCNN4 STEAP3 L1CAM HSPB7 DAAM1 ITGAE SAMTOR HNRNPD AHNAK SRGAP2 SLC31A1 CCDC146 EIF6 GBP5 KANK2 TXNIP BCAS3 C1QBP CNN2 ABLIM3 CCAR2 KCNK6 SH2B3 GNB2 RPL13A MT2A AKR1B1 NMT2 CEP152 PTCH1 STAU1 POU5F1 OTUB2 SSH3 UBN1 MID1 HSPE1 TTPA ATP10D CCDC51 PDLIM7 SLC12A6 RFC5 PTK2 MYH10 CCM2 PLEKHA7 TRIM63 EGR1 KCNK2 RASA4 CRKL IGFBP5 RPS27 CCT7 RPL8 CYP2U1 STK32B USP11 RPA2 ZYX ARHGEF12 UQCR11 ALCAM RELA FMN2 PSMD14 AARS1 ILK ALDH7A1 HNRNPA3 MAVS TWIST2 CLMN DEPTOR KLF4 GSTK1 THSD4 ESCO2 GPX4 YWHAB CSTA SMARCD1 NUP205 KRT10 TBK1 ICAM2 TUBB CAST ELOA DVL2 AP2M1 N4BP1 WDR77 MANEAL ECT2 MYL6 TNFRSF19 KCNMA1 EIF3A EIF4H UMPS TPD52 MINDY3 CD44 ATP2B1 PA2G4 B3GLCT MBNL1 HNRNPH1 PPP1R13B PXN RBM14 TECR DLG3 FOXA3 SYNPO TINAGL1 TES UBE2D2 UBE2L3 MCM5 NAF1 IL6ST DHX29 PLIN3 TSPAN3 ZBTB42 PTPRR VEPH1 NPC2 NOTCH2 BZW1 RFC2 TPD52L2 ISG15 CTNNA2 H4C3 REV3L P4HA2 XPOT LVRN PRELP RAB5C NDRG2 RPA3 ADGRD1 USP15 SMURF2 ADD3 SRPK1 CDK6 HP1BP3 SPAG1 HDAC10 ATP1A1 ITPRID2 CHPT1 AIFM1 SYAP1 GRN SKIL MPV17 DEFA1 RCHY1 RPL15 SSB RBM45 CIAPIN1 UBE2E3 SLC3A2 GM2A LRRC4C NDEL1 PSMA7 WNT1 LDHB FSCN1 CSTB WIPF2 ITGB1BP1 ACTBL2 ORC5 RPL35 PSMB4 TBC1D22B NUMBL FERMT3 LZTS2 PLEKHA6 SLC2A4 AHI1 MRTFB YAP1 ESR1 CLTC CYC1 POLH CEP250 CAPZB UXS1 TERF2 BMI1 IKBKE PEAK1 DHX15 OVCA2 STX6 VCPIP1 KPNA1 SNX3 CALM1 PDCD6 HCFC1 JCAD SSTR3 SAP18 NONO WASL GAMT HTT BAIAP2L1 RABIF PALM2AKAP2 UBB CSNK2A1 TSPAN11 MEOX1 SIRAL1 ZAP70 ODF2L ANKRD1 F2RL2 PTPRK RBL2 NFE2L2 CDH18 UBTD1 FBN2 EPRS1 TP73 PI4KA FKBP9 RPL13 PPA2 MCM2 PLCG1 GOSR1 TOP2A CTNNB1 ARID1A CLCN5 PAG1 NIPSNAP2 MEDAG SEC24C MRPS14 HNRNPA1 NEBL EPGN GFAP CPSF7 KRT72 MRPS23 FH ARHGAP18 CANX EPB41 TAFA4 PATJ CAPN13 BDNF RBM24 SLC7A14 HRAS LATS1 IFNA21 YY1 DGKI RPS26 TUBA1C OBSL1 HBA2 PRR15 MYH2 GRAMD2B TTLL12 ARHGDIB HUWE1 GTF3C5 KRT34 GREM2 TUBA3C SNAP25 PXMP2 STX7 COX7A1 NDRG1 CORO1B ETHE1 FBXO2 RPS25 PDE1C PPP1CC TSR3 EIF3B PDF FUS EIF4E SH3KBP1 DNMBP DVL3 RPLP0 GOLGA2 KRTAP1-5 SNX17 TMED7 PCDHGA5 ABCE1 KIAA1217 RPS18 SLC1A5 NPDC1 CRLF1 THAP11 AXIN1 RAP1B EIF2S3 RPL5 LPAR6 FCGR2A CFL1 MRPS28 LRRC59 EIF2S1 DROSHA CLINT1 FAS ASAP1 KHDRBS2 HNRNPR VAV1 TSC22D4 GPRC5B FNBP1L ALYREF GTF2F2 IFNA8 FGFR2 TMEM87A GORASP2 BBS4 PDIA3 CHMP2B LAPTM5 COMP MID1IP1 DAB2 CCS UBAP2L CEP120 RNF41 KRTAP2-3 LRRC7 UBE2K VPS35 ACTA2 ESYT2 PTPRJ SLC25A5 SET ZNF185 RAC1 SOS1 TRPC4 ENO2 TUBB2A PAFAH1B3 HNRNPH2 RPS15A SFN SFRP1 POLR1B SYNJ1 OTUB1 CDC5L NKD2 UBA52 FLOT1 PHB1 TRIP13 PUM1 BUB3 BTNL8 COLQ RPL9 WFDC1 CENPO MPC2 SP1 PKP3 KIDINS220 KLHL15 TRIP11 DEDD ST8SIA4 GPRC5A APOOL NSFL1C AP2S1 PRKN XPNPEP1 TXN2 CDC73 AHCYL1 VPS4B MB21D2 MMP26 PSMC2 CACYBP RPL10A NTRK1 PKM ESF1 TTK SPECC1 FLG CENPN ADAM9 PUF60 IST1 PICALM RLIM KRT16 DDX17 PYCR1 TJP2 PRKCE FLNA BMP4 CHD4 CNOT1 LBR ORMDL3 CC2D1A APRT SLC14A1 DBNL ADAM10 SYT7 COPZ2 STX5 PPM1G TNS3 GLRX IFNA2 EHD1 RTCB FANCA ESYT1 IGBP1 RFC1 MRE11 UBE2R2 KIAA1549L STYX NFKBIE NAPG AURKA HSPA5 DIAPH3 ITGA4 MID2 H4C1 SLC12A2 DYNC1I2 SAMD9 TXNRD2 SHMT2 LDHA LOXL4 PCDHB16 PUS7 GMPS RPS5 BAMBI TUBGCP4 SOCS1 NT5E PACSIN1 TIAL1 TXK H4C9 RELL1 KAT2B RPL11 PIAS3 HSPA4 MICU2 CUEDC1 ARHGAP29 LRRC17 NLGN1 DDX39B PLEC SNRPD1 ARVCF PPIA RPS11 MLLT6 KIF14 NEK7 KLF5 NXF1 MINK1 OFD1 LRRC47 NAA15 SSR1 FMC1 EIF5B PMS2 YES1 IQGAP1 RPL23A LATS2 LUC7L2 MIA2 DUSP21 KRT9 PIN1 FUNDC2 SYNE3 POT1 KTN1 CKAP2 VAV2 PRKCZ TRIM27 UBE2D4 TGFBR2 NOP56 PNP ZNF154 MPP7 UGT1A10 MPRIP NCOA1 STOM GZMM CEP135 RPL27A TUBB4B ALDH1B1 SF3B3 VASP DES HSPA1B ACTA1 DDX5 PTK2B PTPN23 CLIC1 PAN2 CDC14A CHGB H4C11 UCHL5 ITK PRDX2 CCDC8 PTPN20 NRK ATP5ME KIAA1671 SNAP23 NUP98 C1orf53 SKA3 GFRA1 EFR3A PPFIBP1 CST6 PRDX3 CUL2 HLA-A SCARB1 FUBP1 SWAP70 SCYL2 PPHLN1 FNIP1 LDLRAD4 MYL12B GDI2 NTN4 NDFIP2 VHL PAK2 PDE4DIP ZG16B YKT6 GNB4 ANKRD17 YWHAE RABGEF1 ARGLU1 XPO5 CD36 RARS1 BMP6 ZNF229 SLC14A2 UBE2W TMOD3 GSTP1 SORBS1 TYMS BNC1 GLRX3 HSPD1 IFIT2 RPL37 EMSY PNKP VAMP3 LRRC57 FZD6 CLEC3B KEAP1 ERBIN CCNI APC CDK15 RBKS H1-2 KAZN ASAP2 PARD6A MBD1 SHANK2 NOTCH3 B4GALT7 RIC8A ILKAP CYP2C8 KCTD12 CUL7 PDXK MRPS26 TARDBP SMAD4 EWSR1 ADD1 CPED1 DNAJC7 PSMA3 PLSCR3 RPS6 MARCKS SPN CTTN SNRPE CCDC43 STK38 MAP4 SLC9A1 PPL HBZ ERBB3 PSMB1 BYSL KLK7 ACTG2 PPP6R3 MCM10 H4C12 RCN1 ADORA2B PFKL FLNB ARHGAP23 SLC25A10 HLA-E WDHD1 PRMT1 CASKIN2 FANCM CCDC85C RPAP2 SPTAN1 MISP DCC FLII HYCC2 PCDHGC3 FLCN OSBPL8 NUMA1 SEC16A E2F1 LLGL1 HSPA1A ABR H4C15 CDCA7L MUC1 DRG1 SNAI3 MT-CO2 GNAT2 CCDC91 FRMD1 STOML2 SELL FABP5 VARS1 IPO9 HNRNPF AHSA1 MAPK10 CLDN1 SH3PXD2B SCFD1 GIT2 KDELR3 BBS2 EPB41L3 EIF1B CDK4 PDHB MYBL1 IQCB1 NUDC IL1RAPL2 BAG3 VAPA RNF20 ACTN1 SCYL1 RBMX NTF3 CCT3 DSP GTF2F1 LPP HSP90AB1 RSPH14 TWF2 MYO7A NUP93 SMAD2 RPS10 UTRN CEP126 AKR7A2 LTBP1 AIMP1 H3-3B THRB AIMP2 GCOM1 MRPL12 SLC4A4 DAG1 TXN TNS4 HGS MYH9 SNX5 CDKL5 ITGB1 CDC37 HSPA9 KRT5 CDC42EP1 TMEM178B CSK QSOX1 HNRNPAB ARIH1 UCHL1 SNX9 CNN3 TRNT1 TNFRSF10B HBD PKN2 GCN1 FAM110A BCHE GOLGB1 COPS5 CHCHD3 STAT1 OGFOD1 CAMK1 RPS7 SCGB1D1 PAK6 BIN1 ALAS1 NRG2 TELO2 FNIP2 ACSL1 MDM2 MAST1 PTPDC1 NEUROD1 HDLBP ACO2 GGA3 TSC1 CCSER2 PPM1M ZNF692 BTD USP32 KLC2 LDOC1 WASF2 HERC5 MEMO1 AP2A1 GLMN PRPF8 HSD17B10 XRCC5 RAE1 ALDH6A1 FOXL1 RPL36 NHSL1 CKAP5 PDAP1 TUBB2B CCT6A EIF4B MDH2 BBS1 EFTUD2 TANC1 MYLK2 SH3GLB2 SYNCRIP MC1R SKP2 CASP8 TCP1 FAM167A ORC4 DLG1 FAF2 GOLGA3 NPY4R LGALS1 ARFGAP2 HBG1 MRPS34 MCM7 RHOJ SNRPD2 ATP6V0D1 KHSRP TTC7A TSC2 PML UBE2V1 KPNB1 HAUS1 ZBTB1 HIP1R NTRK3 PDE1A PPP2R2A SBSPON JPH4 EPN3 LARS1 H4C13 TIAM2 RPL10 PELO SEC22A SMAD1 STUB1 CDC42 CST9 TRAF4 PHACTR4 SUCLG1 CDKN2A HEXB PPP2R1A H2BC5 USP53 H1-3 IGF2BP2 ARPC2 NOTCH1 GPN3 PARD3 HSPA8 ACBD3 H4C16 HYCC1 AP1S3 RACK1 XRCC6 AJAP1 VAPB LGALS9 YARS1 CLIC4 ADGRL2 CRIM1 PPP1R37 CHN2 CUX1 SAMD12 ERG28 SACK1H PIK3R2 COPS6 JPT1 ARSK S100P UACA RUVBL1 EFNA1 CITED2 SVEP1 TWF1 MET RPL21 PPP1R13L ANXA1 CKAP4 GTSE1 PKD1 FKBP3 POTEF MYO1B EPHA7 RPSA DMD RPL6 RAB10 IFIT5 CCT5 PAK4 ELOC H3C8 LMO7 GRB2 GIGYF2 SPAG5 MKX CSPG5 PCNA PLEKHA1 PTPRQ LSR STBD1 RIGI AVPI1 SPTBN2 INPPL1 MTMR10 CD109 STIP1 STX4 RPL24 KRT18 PPM1F DNAJB1 AK2 CIP2A MARCHF1 H3C11 TBC1D10A CSNK1G3 NOMO1 H3C3 RRAGC EEF2 ARF5 DAB1 UQCRH VDAC2 ACP1 TNXB CNTNAP1 ADAMTS1 LGALS3BP NECTIN4 GIPC2 CAMK1D UBE2D1 PSMD4 TGM2 YWHAG RNF32 PYGL DSEL TRNP1 NUP188 PACSIN3 CEMIP2 RPL12 H4C5 PDLIM1 ITGB8 B4GALT4 HNRNPA0 KLHL20 NPHP1 KDF1 ATP6AP2 RAB11B CYP1A2 MYOZ2 DNAJC10 PCDH20 LIMA1 DAW1 BRINP1 HIBADH NAP1L4 H3-4 EPHA2 TTN IARS1 SLFN11 NDFIP1 THRA SACK1B CDH5 TCHH DSC1 SLC30A1 NF2 SPSB2 INAVA SEC61B SDHA FBXW8 SPSB4 UBFD1 EGF CNKSR2 SMARCA2 MCM3 SLC9A7 ACTN3 JAK1 FUBP3 MYO6 NEDD4L TPR DUSP18 GABARAP MAGI3 LARP1 ARHGAP21 IFNA5 AP3S1 TUBB8 CDKN1C ATL3 RABEP1 NUP214 CLK2 RAD18 RAB7A NUDT12 ITGB3BP SCN9A PRX TBC1D10B PELP1 ATAD3A H3C7 SHROOM3 SPRR3 MASP1 CDKN1B KBTBD7 NR3C2 PNN GLIS3 HNRNPA2B1 SHC3 CDH3 MATR3 EXOC3 NRG1 PSMA5 ERC1 LMNB1 CRK EIF1AX HBA1 CAD GNA12 RPN1 SELP GREM1 PTPN1 AAK1 STS NEDD9 NHP2 B3GALT2 CAPN2 ACTB RB1 H2AZ1 CXADR DAB2IP FES LRRC4 BID FAM91A1 STAT3 GOLGA8B LRRC8D TSPAN4 VTI1B CNTROB KRT19 ALPK2 COPA SSRP1 RYK USP2 GABPA CD2AP SH2D1A PLCE1 SRPK2 RTN4 DAZAP1 CCNA2 OAT LINGO2 SEMA5A NDN PCBP2 MRPL43 NUCLEOLIN IDH1 ARHGAP1 SLC1A1 SRCIN1 PHLDB2 HDAC3 DIMT1 OS9 NPEPPS GNPDA1 ASPH SNRPB2 GOLGA7 PCDHGB1 GALNT16 EIF3E PPME1 RANBP10 INSYN2B PHACTR2 ELFN2 ACTC1 NUDT21 PGD S100A4 UQCR10 AFDN PTGER3 CBLC TMED6 SETD7 RIMS1 HGF RHOA WEE1 TEK DGKQ MICALL1 AGFG1 CDH1 HACD1 AQP5 SDC4 DAZAP2 PPM1B RGS7BP LSM3 NME7 SNRNP200 FASN CBLL1 PCM1 CPA4 HNRNPU LRATD2 NRDC FMNL2 EZR IL1R2 FGF20 ARMC6 CTNNA3 SLAMF1 EVPL DDX3X STXBP6 LBP MAPRE1 RPS17

Column: 13287_2019_1370_MOESM8_ESM.xlsx-P0-P1-Gene_Symbol; 13287_2019_1370_MOESM4_ESM.xlsx-P0-P1-Gene_Symbol
Caption: that of the “original” seeded ASCs (SVF) at P0. For FBS-ASCs, 292, 514, 591, 6**8**  Up- and downregulated gene list for ASCs expanded in FBS between P0 and subsequent passages. Complete list of up- and downregulated genes for FBS-ASCs between P0 and subsequent passages (P0 - P1, P0 - P2, P0 - P3, P0 - P4, P0 - P5). This data relates to Fig. 3a. (XLSX 166 kb)
Genes (459): SGMS2 DNM1 HACD1 CCND1 ADAMTS9 APOC1 TIE1 KDR GUCY1B1 ANGPTL2 PLAU SULF2 LRRC25 INAFM1 GLRB EFCAB13 PIM1 LDAF1 TREM2 ELL2 IFI30 PLTP C5AR1 CXCL16 TEK LYPD6B CEMIP HSPB6 CSF2RA KCTD16 CD14 ST8SIA4 SULF1 MEDAG C11orf87 CD53 MYL12A PCOLCE WSB1 PAPSS2 B4GALT4 CYP2U1 CRISPLD2 HEY2 DAG1 NRG1 CRIM1 FSTL3 CDH5 CSF1R PHACTR2 SAMD12 SCUBE3 CRYAB STEAP3 NTRK3 GSDME COPZ2 NETO2 NIPAL3 FLG ITGB3 TPD52L1 TSPAN18 TANGO6 COL14A1 ESAM ATP8B1 SPP1 EDNRA NPAS2 CD93 SYPL2 AGTR1 FAM25A C1orf198 NOTCH3 RAB3B CADM3 FLT1 MCTP1 RFLNB MYCT1 ITPK1 FST FGF5 CYP2S1 NCKAP1L NRK SLC25A4 MYOZ2 DOK5 ATP10D TEAD2 COL5A3 TES SEMA5A WAS SIGLEC7 IGSF21 GALNT16 BRINP1 PRELP DIPK2B SEMA6B ARSK GPR4 TNFSF10 HAVCR2 RHOJ BST1 SPON1 RAMP2 DIAPH3 CPM RGS1 LHX8 AIF1 DLL4 SHISA3 GALNT15 IL1RAPL2 DSC2 RIPOR2 MMP9 TIAM2 KRT18 SCARA3 COBLL1 EDN1 COX7A1 HLA-B EZR NCKAP5 FMO1 MANSC1 GPC3 CNKSR3 MRTFB HTR2A KCNK2 EHBP1 DOCK4 PTGDR FMN2 GGT1 CPNE2 AHNAK2 DOCK5 HSPB7 ITGA4 GLRX COL6A1 MELK OLFM2 MARCHF4 PRR15 PTPRN LIMCH1 BCL2 FRMPD4 SLC37A2 CXCR4 VSIG4 ZNF208 ITGA5 TGFB1 SMURF2 HLA-DRB1 TM4SF18 ALDH7A1 FAABTP HSD11B2 VAT1L LAMB1 PTPRE CCL3L3 SLC4A4 PDE1B PLEKHG1 APOD LAMA4 NALCN NR3C2 ADGRG6 PDE1C SPARCL1 GBP4 LCP2 RNF122 KRTAP2-3 HEPH SLC71A1 BMP4 HAPLN1 SNX25 SLC11A1 ITGBL1 RNF11 RUNX2 KRT14 CDH6 ALOX5 PPL IL1B SEMA3D GAS6 TNXB GCNT4 RTKN2 GUCY1A1 LILRA6 SEMA3C CEP95 ADGRD1 ANKRD1 PPBP TDO2 BCL6B GAREM1 ROS1 TINAGL1 NAIP FHL3 OGN GPRC5A KYNU LYVE1 OSBPL8 LBR HPGDS CDH1 LCP1 MKX XAF1 LAPTM5 PILRA AQP9 SDC4 SLC16A10 CCDC102B RGS7BP INHBE CD37 MILR1 HEYL MYBL1 BAZ1A TNFRSF11B DDIT4 C3orf80 ANGPT2 FAM180A STMN2 ENPEP SCG2 PPIP5K1 TNFRSF1B SLIT3 MMP1 IGFBP5 FIBIN FGF9 GREM1 MCAM BAMBI RNASE6 CRLF1 PREX1 TMEM176B NIPSNAP3A VWF OCLN PAG1 ITGB8 SNAI1 KCNK6 DSP EIF4EBP1 RDH10 CCL11 BCHE CHST1 MERTK NALF1 STARD5 ALOX5AP TSPAN15 ADAP2 NEK7 GPRIN3 CLIC6 MYH2 ARHGAP42 ADAMTS1 MAP6 F2RL2 ADAMTS5 HMCN1 ARHGAP29 UCHL1 EVA1C CXCL12 TYROBP TIPE1 SCD CDH13 CLEC3B PLAUR COMP PLPPR4 DCHS1 ITGAM TPSB2 NLRP10 CLEC5A FCGR1A ALPL ETS1 SPOCD1 SYTL2 PECAM1 GABRA5 ZNF93 ECM2 CLEC7A NID2 NDFIP2 CCL4 APCDD1 HSD17B14 ESM1 FILIP1 GALNT5 CXCL8 SERPINF1 TNC SBSPON DAPK1 STS MDK GIMAP4 NAMPT JADE1 FCER1G SLC1A1 NKIRAS1 F11R ANGPTL1 NES CES1 CXCL3 GMFG CCR1 HCK PGF SRPX2 SLC1A3 NPR3 USP53 SMIM3 ADAMTS4 PI16 MCC ELMO1 RNF144B MAP3K5 TTYH2 TMEM130 KIAA1549L SYT15 SSTR1 IL18R1 KRTAP1-5 OLFML2B AVPR1A SLC38A4 WNT2 DOCK2 GFRA1 GRAMD2B WEE1 MYH15 LILRB3 ROR1 LURAP1L EPHB2 DKK1 TREM1 XG FPR3 ANKRD37 S1PR1 IL2RG MGAT4A CCL4L2 THEMIS2 C1orf162 KRT34 PLXDC1 HEBP1 PDE1A LSP1 VEPH1 ITGA3 PGM1 ECSCR GPR183 SLC9A7 HBEGF IGFBP6 ITGAX MAFB COL6A2 PKP2 SNX10 PALMD FAM241A ANXA3 AOC3 MID1 GREM2 DEPTOR CXCL5 FABP4 MME IFI44L ABCA2 CHST11 OXTR PLVAP CTHRC1 ASAP2 METTL21C CAVIN2 OPCML CD34 RCAN2 IL3RA ZNF267 ADAM19 COL6A3 CLIC3 SLAMF8 TENM2 ABCA1 TMC3 IFI44 NCF2 B3GALT2 TTC9 EPSTI1 APLN NFASC TBC1D2 ROBO4 KLF2 CH25H MGARP

Column: 13287_2019_1370_MOESM8_ESM.xlsx-P0-P2-Gene_Symbol
Genes (593): SPARCL1 GAREM1 TSPAN15 OXTR CTSS TSPAN2 NIPAL3 NR3C2 LGI2 PILRA PDE1C FABP4 CD82 ENTPD1 B3GALT2 PRKCA ANO4 FLT1 NCF2 LILRA6 PLXNC1 LAPTM5 CCR1 MS4A7 TMEM176B SULF2 NRG1 ITGAM BCL2 KLF10 PARP8 MYBL1 CD163 ECSCR COMP GFRA1 APCDD1 METTL24 LGR4 CDH5 CSF1R SCG2 FAM180A CRISPLD2 RASD1 FMO1 PTGS2 IGF1 SEMA3D KRTAP1-5 HTR2B SPTAN1 PPBP ANLN ALCAM HSPB6 OLFM2 CEP95 SLC1A3 C1orf53 ARG2 PLTP PREX2 KCTD16 HSD17B14 HLA-DPB1 NCKAP5 MAFB GPC1 DAGLB MAP3K5 TRPC4 PTPRN MPEG1 VCAM1 CITED2 STEAP2 SCD GATM MS4A4A LCP2 PIM1 F2RL2 IGFBP6 PDK3 MID1 SERPINE2 AIF1 SLC11A1 ATP10D COL14A1 PLEK SUCNR1 CCL5 ENC1 ROBO4 COLEC12 PTGER4 GRAMD2B LIF SCIMP SEMA6B TOX ESAM TIPE1 IFI44L GPNMB CYP27A1 GXYLT2 SMURF2 RHOJ BAMBI RUNX2 CDH13 STS SLAMF8 CD86 WEE1 APOD CTHRC1 AFAP1 FGF9 S100A9 BST1 DIPK2B OLFML2B IL1RAPL2 PLN ETS1 PRDM1 NID2 CYRIA DOCK4 IGFBP5 OTULINL DNM1 TGFB1 FSTL3 LYVE1 MANSC1 INTS6L NRROS NDFIP2 TNC TNFSF10 NPL EPHB2 PIK3AP1 CCL8 ZNF267 TMEM178B KIF13B DOCK5 NALCN CXCL16 FGF5 SPR CRYAB ALOX5AP SNAI2 ZNF93 DLL4 ALOX5 IL3RA BAZ1A SEMA3C VSIG4 CD40 SPP1 C3AR1 RIMS1 PCDHB15 FIBIN MYH15 HLA-DRB4 LYN SLC18B1 KAZALD1 CCL2 RASGRP3 HEPH PTGIS GREM1 ASPM TEK JAK2 TREM2 CD74 SVEP1 HEYL KIF26B FCER1G ITGA3 RAB42 AQP9 BCHE ADGRG6 THEMIS2 PITPNC1 CDH1 TBC1D2 GBP1 EDNRA IFIT2 TLR1 NOTCH3 KDR MMD UCHL1 ARRB2 BEND5 DEPTOR TMEM150C ITGA4 DSP LYPD6 KCNJ15 CYP7B1 RNASE1 SYT15 ARHGAP29 SERPINF1 CD163L1 ADAMTS9 LURAP1L PLEKHH2 LSP1 GUCY1B1 VSIR KIRREL3 CRLF1 SLIT3 PTPRC HAPLN1 G0S2 SLC25A4 SCN8A PPIF TNFRSF1B EPB41L4A ABCA2 GIMAP4 C1QC CTSG ENPEP FRMPD4 KRT83 FRY TEAD2 HMOX1 ATP8B1 FBN2 C1QB HAS2 SEMA7A TINAGL1 APLN GBP4 IL10RA COL6A3 GABRA5 AGTPBP1 CAVIN2 ANGPT2 MYH2 CLU FMN2 CD180 HLA-DMA GPR65 RNF144A MERTK MKX CPVL TDO2 TES FAABTP RAMP2 NOG DKK1 STAB1 ADAM19 PLAU CCL13 MCTP1 EMCN PDE3A TREM1 IQGAP2 GMFG FADS3 AGTR1 RNF152 SCN9A HSPB7 CHST1 NCF4 GRK3 SAMD12 SAMHD1 DOCK2 SOBP BIN2 PRKX KIAA1549L PKP2 SOX4 CSF2RA MBOAT1 SGPL1 HLA-DRA MYOZ2 OPCML NEK7 CD209 PI16 TANGO6 ST8SIA4 KLF2 FHL3 ALPL GPC3 MYO1F IGSF6 NALF1 FYB1 SPOCD1 FNIP2 PLAUR ATP6V0D2 PLA2G7 IVNS1ABP SLC1A1 TLR3 VASN CLIC2 MDK CYP2S1 BMP4 JAKMIP2 MME SLC16A10 IL33R CNKSR3 PDE1B SCARA3 PRICKLE2 HPGDS POLH REPS2 COX7A1 CLEC7A KRT18 IFI44 NIPSNAP3A GALNT15 PLCB1 CD59 CCL11 CD53 IL2RG PRSS12 LIMCH1 TYROBP LHX8 PALMD FMNL3 MRC1 NLGN1 OSBPL3 PLEKHG1 TNXB KCNK2 VEPH1 CPM NPAS2 LY86 THSD4 WNT2 FRRS1 TMEM87B PVR PRR15 ASAP2 ADAMTSL1 TTYH2 RIPOR2 CXCL5 ARHGAP25 DDIT4 B3GNT2 WAS CXCR4 PELI1 MAP6 STEAP3 SYNPO LRRC25 LYPD6B DCHS1 NPR3 MILR1 CD200R1 ZNF208 CYBB CCDC102B RASGRF2 ADAMTS4 COL3A1 SRPX2 CLEC5A ABCA1 TENM2 BCL6B DIAPH3 C1orf54 CYYR1 RDH10 GPR4 SLC37A2 C1QA ARSK MMP9 TIAM2 ZNF644 SULF1 RGS7BP SNX10 WSB1 SSTR1 PPL NLRP10 PREX1 DSEL SYK SLC9A7 IDUA STARD5 LYZ SLAMF7 SYPL2 SPON1 ELMO1 FILIP1 HACD1 ITGA5 PLVAP ROR1 RFLNB CH25H NRK PCDHB4 SIGLEC9 GALNT5 MMP1 FAM241A C11orf87 VWF RAB3B MSR1 SEMA5A OGN CLIC3 CCL4 SYTL2 CD93 AVPI1 GPRC5A PAG1 TMEM130 OMD COL5A3 KCNE4 DUSP6 MGAT4A LAMB1 GPRIN3 TNFRSF11B HLA-B IL6 MYH1 IL18R1 AOC3 LRRC2 PDE1A HLA-DRB3 CD14 GPC6 CDH6 GREM2 KCNK6 KYNU HLA-DPA1 MPP1 C1orf198 GSTM5 OSBPL8 C5AR1 ENO2 ITGBL1 GAS6 RASSF2 FZD3 HCK LCP1 SLC22A3 FAM20B LAMA4 CD84 PECAM1 PRICKLE1 ALDH7A1 ACTA2 OAS2 MXRA5 MYCT1 SNAI1 ANKRD1 GPR183 NTRK3 PTPRE CD37 VEGFA UPK1A C1orf162 DSC2 HBEGF HEBP1 ADAP2 ADAMTS1 MEDAG ANGPTL2 ANKRD37 DCSTAMP PLXDC1 CD4 HEY2 PAPSS2 TMEM171 NETO2 GGT5 ITPK1 CD34 NCKAP1L DMXL2 RCAN2 LOXL4 CCND1 GLRX AHNAK2 SLC4A4 HAVCR2 RNF122 SERPINB2 SBSPON LIPG LBR RNASE6 PKD2 CD28 GAS7 ADGRD1 EPSTI1 CPA3 PTPN6 USP53 MS4A6A GPR34 ARHGAP42 RGS1 KRT14 TSPAN18 LRRN4CL ITGAX TGFB3 SMIM3 ADAMTSL5 APOC1 ADIRF HMCN1 TMEM176A TM4SF18 CLIC6 GLRB GUCY1A1 PLBD1 TWIST2 AVPR1A FPR3 FERMT3 CADM3 HCN1 XAF1

Column: 13287_2019_1370_MOESM8_ESM.xlsx-P0-P3-Gene_Symbol
Genes (642): NOTCH3 VEPH1 MDK SLAMF6 ADM CXCL5 CLIC6 CDH13 SAT1 BST1 PIM1 PLA2G2A SERPINB2 IFIT3 SLC1A1 MCTP1 CLDN11 GGT5 SIRPB1 UCP2 STXBP6 HS3ST2 MRC1 MPEG1 NR4A2 HTR2B TNFRSF9 UXS1 NEK7 PALMD TTYH3 MYADM HES1 MMP1 TMEM176A C1QA CLIC2 RNF122 HAVCR2 COL15A1 TTYH2 ZNF883 CD28 FAM20B FUCA1 KRTAP20-1 TTPA TMEM130 SMOX CADM3 SCIMP MYH11 BCHE BCL2 LILRB5 SYTL2 PTGIS KCNMB1 LGMN NR1D1 ETS1 CD83 MECOM CCND1 PTGS2 NALCN BDNF HBEGF TWIST2 GRAMD2B EDN1 FPR1 BEND5 MERTK PLXDC1 GAS6 KLF10 RASGRF2 LYZ RIMS1 MYBL1 SLC4A4 EPSTI1 RAB42 APCDD1 C1orf53 HOXA7 PLAU KRT14 STS PHC1 APOE IL33R HEYL CYGB DOCK4 FZD3 XAF1 ROBO4 GIPC2 FPR3 PTPN6 APLN TEAD2 ITPR1 AQP9 GLRB STEAP2 RNF152 MYH15 NLRP10 CASS4 DNMBP PILRA ZNF385A B3GALT2 CXCL14 CCL2 GALNT5 IL3RA SPARCL1 NCF2 USP53 CLU PKP4 VASP KCNE4 GPR183 AFAP1 KIF26B CYP27A1 OLFM2 DAPK1 AVPR1A MYC MS4A7 AOAH DSEL PLXNC1 TNFRSF1B LIF TYROBP AHNAK2 IGSF6 CPVL CPA4 GPR65 HEPH EPG5 COL18A1 RGS7BP PDK1 STAB1 MPP1 GPRC5B CSF2RA SAMD12 CD163 ITGA4 OPCML CXCL16 RNASE1 NRK SCN8A NPR3 POLR2L MS4A6A NPY1R GREM2 WEE1 PARP8 PAMR1 CYRIA DCSTAMP EFCAB13 ZNF93 STARD5 MMP12 HSD17B14 NPAS2 TNFAIP6 IL18R1 C3orf70 PI16 DSP LIMCH1 FOXP2 LRRN3 CALCRL PLA2G7 FBN2 LSAMP SHTN1 MYOZ2 SDS RHOJ IGFBP6 TIAM2 GAREM1 FMN2 SULF2 MMP9 DOCK2 TNXB CCR1 ANKRD1 TIPE1 OXTR PLEK C1QB KYNU CD300LF TMEM176B S1PR1 MANSC1 PTPRQ ADAMTS15 IVNS1ABP HEBP1 DEPTOR FABP4 TGFB3 CCDC102B CD53 PPBP LGI2 CPA3 SIGLEC1 UCHL1 SIGLEC7 CDH10 CRISPLD2 RASGEF1B ATP10D HLA-DRB3 GPR34 MARK1 SLC24A3 ITGBL1 EGR2 PRR15 BAMBI GLRX WNT5A PDE1C ROR1 FGF9 CD84 SYPL2 KLF8 FERMT3 PCDH1 LY86 ANO4 SPAG4 IL1A NCF4 EBF2 ANKRD30B ARRB2 PREX2 SLC11A1 WSB1 ARHGAP20 KCTD16 CCL5 HNMT JAKMIP2 GREM1 ACTA2 MSR1 CLEC1A ATP8B1 C1QC RAB3B DKK1 SECTM1 CHST1 SLC16A10 ARHGAP29 SSTR1 LCP2 GPC3 TNFRSF11B APOD FMNL3 PTPRC LAMA4 SNX10 VIT GRK5 VSIG4 SNX25 IQGAP2 DSC2 LZTS1 ST8SIA4 INHBE MMD LILRA6 SLC14A1 SORBS1 C5AR1 SLAMF7 MYH2 SCG2 LURAP1L SKP2 SPOCK1 CTHRC1 SLC29A1 ALOX5AP ADAP2 ADGRG6 TM6SF1 CYP7B1 BMPER ADAMTS4 DLL4 TNC RNASE6 CLEC5A GPC6 PAPSS2 PELI1 FOXL1 HEY1 LGALS9B GPR4 LRRN4CL CD86 VEGFA SUCNR1 MID1 FRRS1 LOXL4 PPL HCN1 SYK BIN2 SMURF2 CD163L1 CXCL3 ADAMDEC1 PDE1A EMCN HMCN1 CAVIN2 KDR CD180 MEIS2 CDH5 C17orf58 SLCO2B1 RAMP2 ARSK SCD EPHB2 PIK3AP1 NCKAP1L CCL11 RDH10 SPOCD1 FRMPD4 FOSB CD4 TSPAN15 OSBPL3 OLFML2B ETHE1 GUCY1B1 LCP1 PLVAP FIBIN DOCK11 FCER1G SPMIP4 AIF1 ST14 BHLHE40 PRKAB2 TMEM51 MET PLBD1 HLA-DPA1 RAPH1 S100A4 HLA-DMA LYVE1 SIGLEC9 PLN ADAMTS5 GABBR1 CFAP107 SLC38A4 DIPK2B OTULINL HLA-DRB4 HPGDS FLT1 KCNT2 CTSG HEY2 COX7A1 CHL1 TM4SF18 CTSS PMEPA1 GIMAP4 CD93 COL3A1 EDNRA PREX1 NCKAP5 COL6A3 TREM2 FYB1 PRSS12 BMP2 HCK ITGAX NDFIP2 WAS CCL8 TMEM150C ITGB2 TMEM119 BCL2A1 IL10RA COPZ2 MOXD1 FHL3 ATXN1 TSPAN2 DST ESAM GMFG ALCAM PAG1 PTGER4 SEMA6B VWF RRAS2 KRT18 HMOX1 ADAMTS9 SOX4 SRPX2 SLC7A14 KMO IRF2BP2 SIGLEC14 GALNT15 LIPG DYSF PCDHB15 PLAUR ADAM19 SPP1 GRK3 TINAGL1 ENPEP CSF1R FOLR2 SEMA3D C5orf46 NID2 LRRC17 THSD4 LAPTM5 PDE3A ATP6V0D2 ABCA9 ALOX5 ZNF154 C1orf162 CYBB ZNF671 PDK3 CPM NPL RNASE2 HLA-DRA RCAN2 RFLNB AOC3 CD14 TEK SLC37A2 CPED1 EIF4EBP1 ALDH7A1 KRTAP1-5 MGAT4A MMP3 MKX SLC18B1 SPON1 ARHGAP42 CD200R1 EHBP1 GALNT16 PLP2 CREB3L1 BMP1 PRELP SLIT3 SEMA3C BLNK JUP TANGO6 HLA-DPB1 PTGDR ANGPT2 HACD1 LBR GBP4 CDH6 C3AR1 ENO2 PTPRN DPYSL4 TMEM178B EFNB1 KCNK2 IFIT1 FAM180A RIPOR2 THEMIS2 PCYOX1 MS4A4A NALF1 COL5A3 ITPR3 GUCY1A1 GATM ADI1 DOCK5 INAFM1 PTPRE POLH SERPINE2 ALPL ACP5 APOC1 PCDHB4 ITGA5 ADD3 MRTFB PLTP FGF5 RASGRP3 IL2RA XAGE3 ADAMTSL1 ASAP2 NRROS WNT2 SCN9A FGD5 BCL6B GPRIN3 RNF144A HAPLN1 AGTR1 ST3GAL5 MAFB HSPB6 ADAMTS1 TMEM171 MSC SNAI1 HLA-B DCHS1 RGS1 GSDME NLGN1 SLC9A7 LYN CD37 ARHGAP25 ADGRD1 IL2RG COMP NFATC2 TDO2 ECSCR TES ANKRD37 SBSPON PDLIM3 SEMA5A DDAH2 PLEKHG1 ITGAM IGFBP5 FAABTP BMP4 PIK3CG ELMO1 RUNX2 SLC22A3 CXCR4 PKP2 GFRA1 NTRK3 TREM1 SVEP1 SULF1 DPP4 LPP NR3C2 ARG2 ZNF404 TGFB1 CD40 C11orf87 BMERB1 NT5E SPR CCL4 S100A9 LRRC25 FMOD NIPAL3 CPNE2 ADAM33 CD74 MBOAT1 F2RL2 DOK5 PTH1R CLEC7A SLC7A8 GPRC5A TSPAN18 ITGB8 SLAMF8 TOX COL4A1 PECAM1 IL1RAPL2
